Paper: PMC12030047
Source: Rummagene, which extracts columns of genes from supplementary tables. Genes are given as human symbols even where the study used another organism, and not in the table's order.

Column: pharmaceutics-17-00426.nxml-Table_1-Gene_Name
Genes (10): CCND1, CDH1, ERBB2, GAPDH, KRAS, PIK3CA, PTEN, STAT3, TP53, WNT1
